Paper: PMC10187264
Source: Rummagene, which extracts columns of genes from supplementary tables. Genes are given as human symbols even where the study used another organism, and not in the table's order.

Column: nihpp-2023.05.04.539399v1.nxml--Gene
Caption: ASNSD1-uORFPFDN2chr2-2AAVS1LacZPOLR1CPOLR2DKIF11SF3B1
Genes (6): KIF11, PFDN2, POLR1C, POLR2D, PPP1R12C, SF3B1
